Paper: PMC8317395
Gene lists read by software from the paper's tables and supplementary files (Rummagene). Names were converted to human gene symbols, whatever the organism studied; row order is not kept.

Column: 13014_2021_Article_1859.nxml--TruSight_Tumor_15
Caption: DNA-libraries of samples from treated and untreated cells were sequenced with a TruSight® Tumor **1**  TrueSight Tumor 15 panel—Target genes NGS investigated for secondary resistance alterations after long-term treatment with cetuximab in DU145 and A431 cellsAKT1BRAFEGFRERBB2FOXL2GNA11GNAQKITKRASMETNRASPDGFRAPIK3CARETTP53
Genes (15): AKT1, BRAF, EGFR, ERBB2, FOXL2, GNA11, GNAQ, KIT, KRAS, MET, NRAS, PDGFRA, PIK3CA, RET, TP53
